Source: Rummagene, which extracts columns of genes from supplementary tables. Genes are given as human symbols even where the study used another organism, and not in the table's order.

Genes (10): BMI1, CD44, CELF1, CNOT1, IGF2BP1, MATR3, NOTCH1, SOX2, TARDBP, YTHDF2
Column: 41419_2024_6684_MOESM1_ESM.pdf-0-MUC1-C

Genes (24): AGER, AKR1C2, ARL5B, C5, CUBN, DDX60, DOCK11, EGF, IKZF2, ITGB8, JAK2, LGI2, LPGAT1, N4BP2, NDNF, NPNT, PAG1, PBLD, SESN3, ZC3H6, ZNF292, ZNF518A, ZNF605, ZNF780B
Column: 41419_2024_6684_MOESM1_ESM.pdf-3-Common_down-regulated_genes

Genes (18): BAD, BAK1, CLTB, CST6, DDX49, DNAL4, DOHH, EIF4EBP1, EPHB6, H2BC11, H2BC15, ICAM3, JOSD2, KRT19, PHLDA2, PSMD8, SECTM1, TMEM158
Column: 41419_2024_6684_MOESM1_ESM.pdf-3-Common_up-regulated_genes

Genes (28): AKR1C1, BRWD3, CALD1, CHML, DDX60L, DENND1B, ENOX1, GOLGA8B, LMO3, MAP2, NBEA, NHLRC2, PCMTD1, PGAP1, PPP4R4, RBMS3, SFTPB, SYCP2, TLCD4, TMEM170B, TMEM215, ZBTB10, ZMAT1, ZNF112, ZNF404, ZNF471, ZNF737, ZNF782
Column: 41419_2024_6684_MOESM1_ESM.pdf-4-ZNF493

Paper: PMC11091074
